Source: Rummagene, which extracts columns of genes from supplementary tables. Genes are given as human symbols even where the study used another organism, and not in the table's order.

Genes (89): XIAP, YAP1, DUSP1, MMP14, FOXD1, SREBF2, TMEFF2, CD274, BNIP3, CXCR4, MYC, RAF1, CDK14, ACVR1, RUNX2, AGR2, MMP16, WTAP, CBX2, SERBP1, ROCK1, AXL, NGFR, ALDOA, TRIB2, MDM2, DPYD, EZH2, PDCD4, FEZF1, TOP2A, FUBP1, CDK6, IRS1, YWHAG, E2F2, HMGA1, PAK4, VEGFA, NHSL3, ITGA2, E2F7, PIP4K2B, ULK1, HMGA2, E2F3, HMGB1, ROCK2, STAT1, GOLM1, EGFR, SLC2A4, PAX8, PTEN, HOXB8, SOX11, BRD4, FOXM1, OTUD7B, HIPK2, HK2, FGFR1, IRAK1, ATXN2, RELA, AMOTL2, TOB1, ARF1, HDGF, NFIX, CDKN2D, TGFA, MUC6, TWF1, ID4, ZEB1, SMAD2, FOXO3, HNF1A, FOXK1, KRAS, ZEB2, ANXA2, BDH2, HIF1A, IFITM3, IGF1R, SEMA7A, SOCS3
Column: Table_1.docx-0-mRNA
Caption: in various cancers including PC. The lncRNA/miRNA/mRNA ceRNA networks in PC are shown in **Supplementary Table 1**  Click here for additional data file

Paper: PMC8573238
